Paper: PMC12208839
Source: Rummagene, which extracts columns of genes from supplementary tables. Genes are given as human symbols even where the study used another organism, and not in the table's order.

Column: fendo-16-1605605.nxml-Table_1-Project_name
Genes (7): PRL POMC SLC25A5 GNRH1 PLOD1 CD4 BRD2
